Paper: PMC7435277
Source: Rummagene, which extracts columns of genes from supplementary tables. Genes are given as human symbols even where the study used another organism, and not in the table's order.

Column: v1.xml-Table_2-Gene_symbol
Genes (10): ALB, DDR2, FSTL4, LARP1B, LRCH4, MAPK11, POTEA, RAD50, RGPD5, SP3
